Paper: PMC5935738 (part 6 of 7)
Gene lists read by software from the paper's tables and supplementary files (Rummagene). Names were converted to human gene symbols, whatever the organism studied; row order is not kept.

Column: 41598_2018_25451_MOESM2_ESM.xlsx-Sheet1-Unnamed_10
Caption: Supplement Table S3
Genes (2323): EFNA3, LCORL, ZNF322, NUDT8, EXD2, STOML1, PRP4K, PSTPIP2, WDR33, HEATR5A, MAP3K2, EGLN2, FHIP2A, WDR36, IFFO2, GRIN2A, SIK3, TENT2, SV2A, MED6, LTN1, DMXL1, MTMR2, BRI3, TMEM33, DCBLD2, ARMC7, CCN1, SLC39A10, MAPKAP1, HTATSF1, PPFIA1, ZFP3, IRF2BP2, ADAMTSL5, HSD17B12, DENND4A, ZBTB38, RIC1, CDH13, ACTL6A, EXOSC3, NFKBIA, ELK4, NOL12, CEP135, ACTR3B, SALL4, PABIR3, SNU13, HNRNPC, PEAK1, PHTF2, H3-3B, CSNK1G1, ATF1, FAM3C, TRPM7, PCNA, DUSP14, GPT2, P4HA2, MIER3, NR2F2, DNAJB12, SLC35G2, CCNE2, CEP164, SCP2, C1orf174, SFT2D3, SOCS6, CAPN7, RPS6KC1, CENPW, URI1, DYNLL2, C3orf38, ZNF823, PAIP2, PM20D2, SCAMP1, OXCT1, IP6K3, FAM219B, ENAH, FOXRED1, PDE4D, MKRN3, EGLN1, RTCB, UHRF2, CAPRIN2, FAM174A, TUBGCP3, NEURL1B, UBE2L3, NCKAP5, RBM7, NAMPT, IFT80, FRS2, TGFBR2, SUPT20H, PITX1, ALG6, TSEN15, NIPBL, MDM4, KLF13, TIMM23, LIN9, NUFIP2, ARFIP1, KMT2C, C1QL1, TFAM, ARHGEF3, FRMPD4, GOLT1B, WWTR1, SPOPL, ZMYND8, CLCC1, DOC2A, ANXA7, MIS18BP1, DEPDC5, SMAD1, PPARGC1B, COPS2, ASXL2, KLF4, SLC35F1, CD80, PLXNA1, PKDCC, SLC38A2, CALM2, SLC38A1, MTA1, DNAJC25-GNG10, RBM15B, NCKAP1, TNFRSF10D, VCAN, GDA, SPTLC2, IL21R, MIER2, CHMP4B, RNF135, CHRAC1, STAMBPL1, RASA3, FBXO34, CREBRF, CAV1, PRDM1, POLR2C, YTHDC1, CTH, ZDHHC17, DET1, BNIP3L, BAZ1A, CHSY1, TNIP1, GM2A, PPIL4, FNIP2, ABL1, SYBU, KIAA1549, YWHAH, TMEM47, TTLL12, PPP1R2, SMIM11, KHDRBS1, PIK3R4, KLF5, GALNT1, RALGPS2, EHMT1, GOLGA8B, MRI1, PATL1, GMEB2, IL15, CMAS, SLC6A6, TRAPPC14, ACP2, FOXG1, PPP1R14C, PTPRK, GOLGA8A, STARD3, CLCF1, HAT1, TRIM23, CCNJL, ZMPSTE24, SRSF2, ADISSP, AZIN1, VPS29, PELI1, STAG2, OTULIN, ZDHHC20, PDGFRB, DNAJB11, PTCH1, LYSMD1, NEK7, MAP3K12, AGO1, FSTL5, PPP6R3, TMEM260, CPNE8, HABP4, CERS6, KCTD5, TASOR, ITM2B, STIM2, C21orf91, RAB15, WIPF1, IFT38, SNX16, GATM, NFE2L2, ST8SIA4, COL25A1, PCNX1, TRAPPC8, SHISA5, FAP, CAND1, CRISPLD1, PLEKHA7, REV3L, LIFR, MTX3, PER2, UBE2D1, QRFPR, TANK, RMI1, B3GNT5, COG2, EXOC6, ARL6IP6, ZCCHC14, CYRIB, ADARB1, UBE2F, PDCD6IP, FOXA1, NFIB, KPNA3, ZNF286A, AGPS, PSME3, SLC5A3, KIF16B, AKIRIN2, STXBP1, RPL23, YPEL2, EEF2K, WDR26, IREB2, RNF146, DHX30, GPR39, CDH2, SNX27, ATP6V0A2, RIT1, GNA13, P4HA1, SUMO2, ILDR2, NBPF11, FBXO45, CALD1, NOL4L, EP300, IGF2R, ATP11B, STAMBP, DNAJC8, PLEKHB2, DNAJC19, BCL2, CPEB2, RHOB, INTS6, GCNT2, DHX36, SLC44A5, CCNF, GIGYF2, RGPD8, MISO1, YBX1, CTCF, RUNDC3B, NIPSNAP3A, RND3, NSMCE3, ALG2, TRAPPC13, SAMHD1, RALGDS, ABITRAM, JMJD1C, PLAG1, CREM, NT5E, ACBD3, NEDD4, PARP16, ERRFI1, MOCS3, NAA30, HERC3, EPB41, CCNC, PCM1, TRAF3IP2, PPIG, SLC26A11, HMGA2, TMEM121B, NR3C2, JAG2, PGGT1B, MYSM1, WASHC4, RHEB, PI4K2B, PHF6, RER1, EXOC4, RAPH1, HDGFL3, STX16, PDE5A, ING5, MAP4K4, TNFRSF11B, PLAGL2, GPR75-ASB3, IKBIP, FOXC1, ANAPC10, SMG8, MAP2K1, ETV3, BRD3, AASDHPPT, LPCAT2, EXTL2, SCML2, NANP, SPG11, WTAP, ERLIN1, RAVER2, ITPK1, NEIL2, GLCE, TP53INP1, BHLHE40, CHMP2B, RIMBP2, ZNF652, CLNS1A, BCL6, EIF2B1, PGRMC2, EIF4G2, STX2, ATG5, PLEKHA3, AFF4, ZNF518A, SIKE1, BSN, ZBTB1, UBR7, HOOK3, FAM156A, MEX3B, ING2, CUL2, SNX29, TRIP12, HOXA11, ZNF706, PDCD2L, MRPL35, RSF1, ATF7IP, OTUD4, CDS1, EPB41L2, RCHY1, ARHGAP17, PNMA1, SRFBP1, SEC24A, BOD1L1, NEGR1, MTRR, LATS1, WDR7, TUBGCP4, RPL7L1, ADIPOR2, PHACTR2, PFDN4, CSNK1A1, GBP1, FOXN2, PPTC7, NAP1L2, ZNF197, TENT4B, RAB1A, GSTCD, TMEM263, LIMS1, SPART, HECTD2, UBN2, PAG1, GNAI1, SAP30BP, CLPX, FUCA1, POLR1F, FEZF1, ARHGAP32, TJP1, YWHAG, STS, AKT3, SCAF11, EFCAB14, CELF2, UBE2I, MGA, SLC9A8, PLXNA2, CSGALNACT1, KLHL24, PTGFRN, LDHA, SWT1, SUPT4H1, CCM2, BAZ1B, CISD2, TRAM2, UBE2D3, ETS2, SIX4, SFRP2, ANKEF1, URGCP, ARF3, NPC2, MAMDC2, TET3, GARRE1, SMARCD2, ANKRA2, CARD14, AMMECR1L, SGMS2, APLP2, SUB1, SEC23A, C12orf76, FUBP3, RNF149, EPB41L4A, FOXO1, PHF2, MARVELD2, LONRF1, RAI1, CEP120, ZCCHC24, PREPL, PITPNB, TNKS2, MYO5A, TRAPPC6B, CSK, HS6ST2, RAB4B, WAC, RAB4A, TMEM87A, ZNF318, BCL11A, TMEM170A, MLXIP, STXBP3, ADGRG6, VAV2, AFF1, ARID3B, YBX3, TMEM64, OSTM1, VIM, PAX3, TMSB4X, DNAJC24, ZNF624, CNN3, MAP3K1, UBE2E3, BDP1, ROBO2, ALG10, CACNB4, MDN1, RAB10, MARCKS, TLE1, MB21D2, MICAL2, ATP8A1, NR3C1, BABAM1, SLF2, JADE3, WDR43, ELF1, PPP1R12A, DCAF5, PTPN13, GLUD1, ARL6IP1, HIVEP1, PPHLN1, SLC12A5, CENPE, EPDR1, BTBD7, MAST2, NREP, COL15A1, SLC30A1, ANKIB1, RAD51AP1, ANO4, BRAP, YME1L1, BRD1, GID4, MTF2, DAG1, HIC2, PIP4K2A, USP14, TACC1, SNX30, SWAP70, ERG, RFFL, ZNF521, HECTD4, GAS1, RALGAPB, SOX13, SHOC2, GPCPD1, MARCKSL1, OXSR1, WASHC5, SNRPD1, AREL1, CLN8, GET3, RRAGD, GALNT10, COL9A3, ZBTB7A, WBP1L, SRSF10, EDNRB, VKORC1L1, B4GALT5, NECAP2, XRCC4, TRPA1, HDAC9, VPS13B, NDUFA5, HDAC8, MYBL2, FNBP1L, CHD1, EWSR1, TTC8, GPRASP2, TMEM181, DHODH, FBXO11, CHCHD7, SLC4A7, ZZEF1, RFWD3, ARL13B, ZFAND1, TRPS1, ZNF100, ASH1L, SLC38A7, IER5, ZBED4, LRRC8B, TMEM267, XRN1, RGS2, ZDHHC21, DSTYK, ATG2B, ZNF644, GREM2, KLF9, RGPD5, DDX20, ZYG11B, PAAF1, BAG4, KIF5B, PICALM, TDRD7, MICB, BCL11B, PIP4P2, RSAD2, SATB1, MBTPS1, MMD, FAHD1, RSBN1, CMPK1, AHI1, AKAP11, FHDC1, ABL2, ZFAND5, RARB, SECISBP2, UBE2O, PPM1L, ITGB3, HSPA14, NCOR2, TIMP3, AGTPBP1, TMEM87B, CHD9, SUCLG2, FAM13C, YEATS4, VEGFA, CHAMP1, AVEN, SOAT1, MFHAS1, TRO, NEK4, SLC30A6, SRPRA, CCDC43, RCOR1, DCTN2, TMEM67, XIAP, NAGPA, RNGTT, C11orf58, UFM1, KPNB1, RYBP, ANKRD52, SOX12, ADSS2, CCDC82, TBC1D10B, UBE2E1, SEMA3A, TMEM106B, PUM1, FRK, SGK1, ZIC2, UBAC1, PARPBP, TIGD6, TLCD3A, OXR1, SMDT1, ATP9B, CAMKK2, PEX3, GFPT2, NRBF2, ZNF638, TOMM5, DNMT3B, MAP3K13, EBAG9, MED14, ZSWIM6, IFNAR2, ARL4A, CAPZA1, KLF10, FNDC3B, ITGA6, PSD3, HSPA1B, MSANTD2, CAT, ZBTB11, KDM2B, ZNF721, FAM91A1, TAF4, N4BP2, POGLUT3, ETAA1, ERO1B, BLCAP, CARS1, WDR1, TNFSF9, COL12A1, PANX1, CPE, PFN2, UFL1, THOC2, SFPQ, CEP350, KIAA0513, FOXP4, TTC33, PRKCB, PSMA2, KIF11, R3HDM1, HYCC1, SKP2, PRKACB, FBXL20, HBS1L, PXK, ARRDC4, TTC28, TSHZ1, GPR180, IDH1, TOMM40, APAF1, EEF1A1, GIGYF1, BUB3, PLS1, TRMO, AKAP10, ZNF608, AUNIP, CCDC71L, STX17, DCBLD1, GSKIP, THRAP3, APC, ILRUN, CRCP, ATG14, SEC61G, HOOK1, SOBP, TEPSIN, CLTC, POLR2A, UBE2J1, RAD23A, MBD5, SLC39A11, PGM3, KYAT1, EML4, ZFAND6, KCTD7, KDM5A, UBA3, RNF114, RAB23, GINM1, OTUD6B, RCN2, UBQLN2, SMYD2, DHX40, ARHGEF2, APH1B, FBN2, SGCB, CBX3, RUFY3, VPS41, BCL9, PRNP, SLC71A1, MEX3C, ABHD18, ENOX2, RBMX, EPB41L4B, UNC13C, HIPK2, BRWD1, REXO2, TSC1, MEF2D, JUN, SEMA6D, FBXW11, TCF7L2, SNAI1, SH3GLB1, TPM4, FMR1, AMMECR1, LRP11, SYNRG, REXO4, EDEM3, ZNF133, VCF1, NIF3L1, FKBP3, CLDND1, RFX2, EMC2, ARAP2, CFDP1, ARL8B, ZNF780B, ACTR10, MAFG, MYCBP2, NAA35, GTF2H1, SS18L1, CELSR3, CELF4, GNPDA1, ATG12, HNRNPK, VPS26B, SPAST, GALNT2, PTPDC1, RBM4B, UBE2G1, SMAD2, HMGCR, B3GNT2, ZFR, OAS2, UBE2D2, HROB, TAF4B, FIP1L1, CDCA8, RPAP2, PTAR1, IL7, PRTG, SPRTN, ZMYND11, ELL2, CYP39A1, ZNF711, SCRN3, SLC12A6, LRRC42, SMARCE1, ZNF175, PALM2AKAP2, PGM2L1, CDC23, PRMT6, CNST, DLX2, CD151, PTP4A1, USP2, SGK3, RBIS, JARID2, MBNL1, SEC61A2, SOCS3, EVI5, EPG5, TWSG1, QRICH1, MAST4, DDX17, MET, AP3M2, CSAD, ANKRD10, LRRFIP2, POLK, PCDH19, UBN1, NECAP1, GCSAM, PDS5B, RABGAP1, ARHGAP19, CAMTA1, PPP1R3B, CHN1, TVP23B, CBLB, LRRC58, MECP2, BPTF, PNN, ABTB3, SNTB2, WDR27, RAPGEF4, LNPK, MRPS14, KDM6B, CCDC117, SURF4, SNRNP48, SPEN, LOX, DBF4, HIPK1, SOX11, GTF2IRD1, PHIP, RBM26, POM121C, NADK, ABCC5, SLC33A1, SF3B1, GAN, MAU2, OPN3, PSMD10, SETD5, FGF2, NLGN1, OSBPL8, RTN4IP1, HNRNPA2B1, RNF139, PSMD5, TOMM20, UNKL, TTC39B, RPRD1A, TCIM, WDR44, MARS2, ZNF200, RTN4R, LPGAT1, YY1, KCNK1, GNB4, RELL1, SLC35H1, BUB1, PRDM5, VAPA, RP2, ANP32A, CDC37L1, HSPD1, COX10, ADRB1, DYRK1A, MZT1, CAST, ZBTB6, WSB1, RPS6KA2, PLA2G12A, PPP3CA, GCLC, FXR1, TRERF1, SUV39H2, MTA3, LRRC40, PIGX, PKNOX1, LIN7C, CERT1, GNPDA2, ZNF770, LARGE1, QSOX2, RAP2C, RGL1, CROT, DTD2, CHD2, ELAVL2, SIPA1L2, BCL2L1, DESI2, HERPUD1, ZNF275, VPS33A, KBTBD8, SPIRE1, CHD7, AMER1, DNAJC7, LYPLAL1, ROBO1, CALU, NEDD4L, MCMBP, IKZF2, RNF144B, PDCL, ADRA2A, HSF2, KHNYN, EPC2, FBXL16, DDX46, STK35, MTCL2, NFAT5, H6PD, SLC25A37, HERC2, JDP2, SNAPIN, HMGN5, CDH11, FRZB, LANCL1, ATG3, NHS, NRBP1, WNK1, MTAP, RAPGEF6, MARK3, ZBTB41, TUBGCP5, PURA, LDLR, SEH1L, KIF3A, LARP1, PGM2, DAPP1, RCOR3, SACS, KBTBD6, NDNF, LRRC8C, ZBTB18, NPNT, LEPR, CFL2, HHEX, TUBB3, ZFHX4, ZNF567, VCL, LYRM7, NPR3, CCDC97, SPRY2, FSIP1, DERA, CCDC14, LCOR, MCM2, SP2, TMEM41A, G3BP1, RGS1, RNF122, BLOC1S6, GALNT7, UBE2K, DHX9, RPRD2, LEPROTL1, UBE4A, E2F3, TRMT5, DLG5, PPP3CB, HSDL2, MBNL3, TM7SF3, ZNF804A, ZNRF1, FAM156B, GRB2, PEG10, MPP7, PRPSAP2, MOV10, MIGA2, ARLN, USP34, SLC9A2, ZNF264, PRICKLE1, FDX1, UQCRB, SON, ARCN1, TLL2, PTPRM, VPS35L, MAP3K20, CDK8, COPS7B, HNRNPA3, PRPF40A, SOX4, ZFYVE26, TCF4, SEC22A, CTHRC1, RTN4, ZBTB10, AVL9, DIO2, MTHFD1L, ASB3, KIF2C, HACE1, SORBS2, FAM13A, RNF34, FAM131A, ZSCAN29, PRR14L, RAPGEF2, ZKSCAN1, H3-5, RPUSD4, ACTC1, RBAK, TENT5A, GOLGA4, AP1AR, SEC23IP, COQ10B, HELLS, FAM133A, ARID1A, SMNDC1, RNF213, RAP2B, MYD88, VAMP3, SLC7A11, GAREM1, USP45, SPCS3, CIRBP, ACTN1, CRACD, MFSD11, IAH1, PIP4K2B, TIPIN, TAC1, IRF4, STRIP1, STOX2, PPARG, KSR1, ARK2C, YTHDF3, RNF44, RAB8A, SETD1B, IFIT5, WDR89, LRCH2, HPRT1, GPATCH2, CDK17, KPNA6, RBM12, DCUN1D3, PCMTD2, CMTM4, DNAJC13, MBNL2, RMC1, CACHD1, SP3, AHR, RASA1, URM1, HOXA1, ENPP4, KLHDC10, HNRNPH3, MAGI3, ADO, CCDC18, MNT, UBXN7, DDHD2, MAML1, NSD1, ARFGEF2, RLIG1, WDFY3, LACTB, DSEL, SLC7A6, CARF, PHF13, FANCF, ESF1, GPR108, AP1S3, SNIP1, SENP8, ZNF827, ARHGAP11A, TNPO1, NCOA3, NOTCH2, NEFL, ERLEC1, SLAIN1, STX7, DNAJC28, RDH5, MID1IP1, PIBF1, ARL15, PDE7A, AHNAK, RAB11A, KMT2A, NDEL1, TXNDC12, MFSD6, THAP12, CNOT6, CTTNBP2NL, RARRES1, RMND5A, PDK1, TDG, MLLT10, DEPDC1B, GALNT3, RAI14, ARID4B, IP6K2, YIPF5, ANKRD17, AGO3, FUNDC1, PON2, LMBR1, GBE1, PAX9, PBRM1, SCML1, ANP32B, MATN3, PLCG1, ZEB2, SRSF9, CDK19, GLCCI1, CCDC50, GNAI2, RPAIN, CDCA7, MPHOSPH9, RTKN2, RBM27, CISD1, ELOVL5, C8orf44-SGK3, TYRO3, NARS2, FANCL, TMEM209, SERBP1, RHEBL1, CEP85L, RUNX1, IQCB1, ERBIN, PPID, SDE2, GRK5, NUCB2, SEC62, SAE1, NCEH1, LRRC8D, SAMTOR, BTBD10, NBPF8, NCK2, C4orf46, YWHAZ, PALMD, SLC36A1, PWP1, FERMT2, EMC4, SYT15, ATL2, RNF38, DCTN4, KDM3A, LIN28B, STEAP1, NSUN2, JPH1, RAP1B, TSEN2, CHST2, ZNF680, MIA3, DOLPP1, CREBBP, IGF1R, CDC7, EDC3, TCF20, HOXA13, CD83, USP48, CLIP4, HSPA5, EED, SSR3, SLC9A6, MECOM, PPP2R5E, CCDC34, SLC30A5, TULP4, CDC42SE1, PCGF6, NECTIN1, STK39, XPO1, SLTM, VPS36, KLHL20, CAMK4, EYA2, TLK2, TUT4, PNKD, EIF2AK3, ZNF385B, SSTR2, FAM76B, MIB1, EIF2S3, ROCK1, SAT1, MICAL3, CENPQ, AFG2B, MYH10, KDM4C, ACSL4, ATP1A1, MRTFB, PPM1D, PLPP6, TRMT10C, ARL10, PRKAR1A, ERI2, BTF3, NAV1, STRAP, RRN3, PDCD5, INCENP, ATOSA, SH3PXD2A, RAB5IF, SH3RF1, CNOT2, TFAP2A, RAD54B, HASPIN, RIOK3, E2F7, ARF4, ACVR1, NPAS2, TRIM35, MPC1, CBX2, ALG9, SLC22A5, ATP11C, SEMA4B, ACTR3, CLOCK, KLF11, RNF138, HEXA, STK38L, DUSP7, MFAP3, SKIC8, LPCAT1, PLCXD3, TAF2, MRPL18, ID4, TMEM185B, RUBCNL, RNF220, ACBD5, TIMCC, SLC25A12, SYNCRIP, BRWD3, CDK12, BEND7, ARHGAP29, RUFY2, GNG10, ZBED5, MTMR12, FLVCR1, BIRC6, FBXL14, TOR1AIP2, EFR3A, ABHD13, DNM1L, TLE4, CD164, CHIC1, RAD23B, CILK1, ADGRA3, SH2B3, CCDC112, SCYL3, DIPK1A, PRRG1, USP16, PIK3CD, EIF4G3, MED28, RFX6, ARL6, INO80D, DGKE, EDIL3, GALNT4, FOXD1, NUP58, WWP1, RANBP9, HNRNPA0, C6orf120, DLD, WDR82, ATXN1, RUNX1T1, SNF8, GDE1, SETD3, ARID5B, SETD7, SNX2, MESD, SOCS1, UGP2, PROSER1, JUNB, KLHL28, HNRNPM, NUCKS1, SNX10, PML, GBP3, VEZT, STYX, TIMP2, SEC24D, CHORDC1, PITX2, RAB32, SDC2, NSMCE2, DENND5B, CHSY3, SLC25A36, REEP3, ITGA5, RUNX2, SENP5, ZNF551, SUN1, ATP5PB, ZNF281, PSAT1, RRM2, YES1, AKIRIN1, ZNF544, ASCC3, TRIB3, OAZ2, ATAD5, ZNF746, PCGF3, AMOTL1, BACH1, RLF, TPD52L2, FRMD6, FAM81A, S1PR1, MSANTD3-TMEFF1, ARHGAP26, ZNF594, ADAM9, TMEM79, KDELR3, RNF111, NCOA2, PAFAH1B2, OVOL2, VAT1, HTT, OLFML2B, SLC35C1, PMEPA1, ATP8B1, EEA1, DRAM1, TTLL7, BAHD1, PHF20, MGME1, GFM1, SBF1, KXD1, PANK1, RUBCN, FAM13B, NDUFA12, LPP, SYPL1, PELO, DGKZ, WDR70, NKRF, ANOS1, MAX, GJA1, KLRG1, MBP, STK17B, USP24, ALX1, DNMBP, RFX7, ASF1A, DNAJC3, CBS, SSBP2, AP1B1, YOD1, LCP1, STAC, PPAT, PRDM13, TNRC6A, TM4SF1, LHFPL2, NACC2, MIMS2, PPP4R3A, IFNLR1, ESCO2, PTEN, BRIX1, RPL27A, ABRACL, VEGFC, ITSN1, CDYL, JAZF1, GDPD1, ACAP2, ONECUT2, FANCM, LARP4, ATP6V1B2, DIP2B, CXADR, NAA25, IFT52, SIK1, ZNF597, RDH14, TIFA, MEIS2, BIVM, PTGS1, TSPAN12, ZRANB2, BAZ2B, GATA6, PPP3R1, VANGL1, SLC6A15, IDNK, RAB12, ATP2A2, SLMAP, MBD6, RORA, LATS2, BRD10, STXBP5, ZNG1E, EPB41L5, ZNF860, DPY19L3, NCAM1, ELOVL2, LMBR1L, MIGA1, SGO1, CDC42, KLHL17, ZBTB47, TIMM17A, SZRD1, SCAF4, SLK, ADAM19, SNX8, DLGAP4, NSRP1, FAM43A, ZFX, ARMCX3, FAS, TIMM22, PGCKA1, FZD10, TGDS, SPSB1, ZNF85, NCS1, YWHAE, MBOAT1, POLDIP2, SMC2, KDM4B, POLR2G, MGAT2, KIF1B, KANSL3, SYNGR3, TPRG1L, INTS2, DPY19L4, HNRNPUL2, TAOK1, ZBTB34, FYCO1, PRCP, CREG1, HECTD1, ATP5MC3, CELF1, TBCEL, PRC1, CCNA1, RAB3GAP1, ZSCAN12, CRNKL1, IL1A, C2CD5, B3GALNT2, BCL2L12, METAP2, TMED10, MED20, RORB, SP4, SAMD4A, EHBP1, EMB, NFIA, SNAP23, TENT5C, AP3S1, UBXN2A, DSTN, TAF12, GALNT11, CPS1, TLK1, CASP3, SAMD8, NHSL1, FAM217B, NFKB1, TNRC6B, ATG4A, PPCS, CLDN12, PLIN3, ZFP1, CCDC6, BCL2L11, POGLUT1, CIAO2A, LCLAT1, GUCY1B1, FLVCR2, NID1, RLIM, VTA1, NMD3, CEP41, ERCC4, OSBPL10, HNRNPLL, ZCCHC2, HPS4, KDM5B, ADPRHL1, MARF1, DGKD, CYP2U1, SATB2, IRS1, HIBCH, KIF20B, HNF4G, NBR1, NR1D2, CBFB, RNF19A, FYRD1, AP4E1, KAT6A, ZNG1A, HP1BP3, PAWR, NUS1, ADD1, FAF2, C8orf76, SIAH2, CNKSR3, TRAPPC11, FBXO31, SCYL2, PABIR1, SHMT1, ZFC3H1, NAV3, OSMR, SSH1, CBX1, UGT8, DHRS1, CPEB3, PNISR, ZCRB1, AQR, ANKRD26, REV1, S100PBP, TEFM, DSG2, PCNT, IQSEC1, MINDY3, MAN1A2, LIN52, MBD1, GAB1, LHX8, CPT1A, ITGA2, LSM14B, SPOCK1, DMD, PAN3, CSDE1, RPIA, DOCK4, KCTD3, TBC1D2B, RCAN1, WDR3, YAP1, AP2A1, POLR3G, EXT1, PNRC2, CCNY, TMED5, XPR1, ZNF292, SPRED1, DSCC1, BCOR, PARD6B, ABHD2, TNPO3, ATP6V1D, TRAM1, DNAJC16, KDM6A, GRPEL1, UMPS, AMOTL2, IER2, KLHL29, JOSD1, ABCC10, TMEM170B, ALDH5A1, NMI, ATXN7L1, DDX60L, OGA, MFAP3L, MSANTD4, RPS13, C9orf85, TEX10, PPP1R13L, VAV3, PDP2, SRGAP2, USP22, PDZRN3, FSAF1, FYTTD1, EAF1, PCMTD1, MMGT1, TMEFF1, CCDC186, PAIP1, MAF, KRABD5, UST, IQGAP2, USO1, OLA1, PLEKHO2, NRXN3, ATAD1, B4GALT4, UBE3C, SRP54, DACT1, HCFC2, AR, KIFBP, FBXL3, RC3H1, FAM133B, ENOSF1, NR4A2, SAP30, TBC1D15, USP37, ZNF585B, WDFY2, PIK3C2B, ZNF529, BLTP3A, NUP188, ZSCAN22, SELENOT, EBPL, BCLAF1, MTHFD1, UBXN4, TMEM165, SECISBP2L, XPO5, MYBL1, WDR45B, SEL1L3, STX12, OAT, MAT2A, SSH2, RASAL2, B4GALT6, FKBP1A, SCLT1, MYL12B, ARMH3, CCDC152, FAM199X, ZNF678, CEP76, MYO18A, YAF2, NRIP1, SLC35B4, ZBTB39, ADGRA2, PSMC6, DPY19L1, ZFP36L2, SPTY2D1, TMED2, BECN1, ITSN2, FAM168B, SNX18, PER3, SNRK, SOS2, TNRC6C, BMI1, PCLAF, ZNF800, GSK3B, XPNPEP1, TSLIG3A, RASSF8, BBS2, HELZ, PGBD2, BDNF, NR6A1, NFYB, ZC3H15, GXYLT1, TNKS, ZNF280B, KLHL42, IFT74, CPOX, TRIAP1, AKAP1, TCP11L1, INPP4A, C19orf12, TPMT, TRAPPC10, RCSD1, FAIM, MRPS22, IGF2BP1, SDAD1, OSBPL3, PIGA, CORO1C, TNFRSF10B, BTG3, STAU1, MOCS2, PLEKHA5, DYNLT3, BEX1, DORIP1, ATAD2, SMN2, CDC5L, NLK, MPI, NAP1L1, ZFHX3, GRB10, ATP2B1, RNF157, CD2AP, TSPYL4, NUP153, PXYLP1, GOT2, FAM135A, JAG1, DDAH1, RPS6KB1, PIEZO2, SIGMAR1, DLX1, ARID4A, NRP1, MAFB, PDCD10, LYN, EML1, ARL5B, SLC7A5, SIX1, MTPAP, CRKL, CTDSPL2, ZNF326, FGD6, SRSF7, POLE3, UBE2J2, PITPNM2, SNX1, ANKHD1, SCMH1, TRIM71, PIK3R2, SH3BP5L, SNX9, BTBD1, SPAG9, RNF169, CPD, ZMYM2, MINPP1, STX6, TXNDC5, DENND4C, DPYSL2, CAMK2D, RARG, CYP24A1, GTF2E2, CPEB4, ZNF451, SUGP2, ZNF367, DOCK10, WDR47, YTHDF2, TFB2M, MTBP, ATRN, ZNF747, HOXB8, ING3, PSIP1, CCNL1, TBL1X, KREMEN1, RHNO1, SOCS2, FAM161A, CCNK, BANP, SUSD6, KLHDC2, NF1, PNPT1, QKI, SLC41A2, TBC1D20, PIGY, IRS2, ALG11, NPM1, PRIMPOL, ZNF507, ZNF566, CUL4B, SMAP1, VCPKMT, PSMD7, MYO1C, CCNT2, POLR1B, MIPOL1, CKAP4, IRAK1BP1, LMAN1, CDC50A, NOTCH1, CCNG1, RASGRP3, SFXN1, ELMOD2, HACD3, RRP1B, CECR2, PPIL3, MAPRE1, TUSC3, CCDC174, MYDGF, DCUN1D5, ORC2, PITPNM3, SSX2IP, CNOT7, GOLGA1, TRAK1, AGO2, RABGGTB, CCDC120, ELL, PRUNE2, DSP, ATAD2B, ELOVL7, MAPK6, CHPT1, SAFB2, SELENOS, EDNRA, MTCP1, FBXL17, SERPINE1, UBE2R2, ALS2, DRC4, GMEB1, ABCD3, MTDH, RAB28, EPHA7, TOPBP1, PTK7, SLC25A25, TAB2, ARID3A, FIRRM, MPHOSPH6, RCBTB1, YPEL5, SLC35A5, PPARGC1A, VPS13C, JADE1, PGAM1, WLS, KCTD9, JAK1, TASOR2, SUZ12, SH3KBP1, SOX9, DOCK7, ACTR1A, UGCG, ZNF148, FNDC3A, MYH9, NAPG, FOXJ2, PDSS1, TCAIM, DDIT4, FIGN, DCP1A, ZNF337, VOPP1, RRM2B, DENND11, DCUN1D4, PHF19, BDKRB2, MCF2L, CDC73, DMTF1, USP19, MAP3K5, TADA2B, WDFY1, ATP6V1H, DIPK2A, PTPRD, SIAH1, DR1, CPSF6, STAG1, ATAD3A, PAPOLA, ALDH2, MIS12, NT5C1B, GLI2, PPP1R18, SLC6A9, ZBTB40, LIMCH1, DUSP11, LAMA1, PLEKHM3, PCGF5, MAN1A1, METTL9, DSN1, PDAP1, NEK1, SKP1, USP15, PGM1, TRIQK, BCL10, TMCC1, SERINC3, SHTN1, FLCN, RGPD6, PHC3, PEX12, TIA1, DEGS1, SLC39A8, NTPCR, RPP21, RASD1, DDX3X, MTREX, STK4, TMEM135, RNASEH1, EPHA4, PHETA1, PAXBP1, PHLPP1, DONSON, LRP6, DNAJB6, C9orf72, HOMER1, CYTH1, MAMLD1, RANBP2, LAPTM4A, RNF11, SIRT1, NT5C3A, CIT, OSGIN2, ADRB2, ANKRD13A, UBE2V2, PCDH10, TMCO4, TWF1, LBR, STAT1, TMC7, POLR1D, PGP, TAB3, NUP42, RPA2, DGUOK, GUF1, MMUT, LYSMD2, MAST3, ZNF384, CLEC4D, NDUFS5, PPIP5K2, HLX, CCPG1, GOT1, ANKS6, PTMA, MAP3K7, CALHM5, TFDP1, KRAS, TBPL1, ZNF211, LOC728392

Column: 41598_2018_25451_MOESM2_ESM.xlsx-Sheet1-Unnamed_11
Caption: Supplement Table S3
Genes (1605): SPIN1, ARHGEF17, HOXA9, IKZF2, COX20, CD274, UBE2R2, POLR1D, DESI1, KPNA4, TRAF3, ZXDA, PDXDC1, ZNF776, PCGF3, TFDP2, MARF1, PPAT, EPB41L4A, TRAM2, KATNIP, BTG1, COL19A1, B4GALT5, SNRPN, FAT1, RBM10, CYLD, AGAP1, ANKRD46, DUSP10, USP21, SHOC2, PPP1R3D, AP3B1, TAC1, RNF166, NUP205, DNAJC30, PPP2R5C, CLIP4, DMXL2, REEP1, EIF3J, PAFAH1B1, BSN, EMP1, KIF1B, TTC17, NPTN, INSIG1, PPRC1, EPC2, PHLPP2, NPTX1, ZEB2, NSMF, NR3C2, ZNHIT1, PTPN14, PRCP, AFF1, SLC2A3, TPX2, LCMT2, ZFYVE21, USP25, OXNAD1, ZNF835, ARF4, ZNF148, RBM47, GCOM1, CDK5R1, CENPK, ABHD17B, MRPL17, E2F3, MYCBP2, NEGR1, NRAS, NDUFAF6, ADRB1, SGPP1, NF2, ZBTB11, ATXN1L, LIMK1, SCAMP1, JRKL, TMEM50A, HOXD10, PMM2, MDH1, ACTR3, MRS2, ZNF292, PER2, ZNF17, RIC1, JMY, PLPP3, PRDX5, ZBTB18, MAST3, ELOVL4, CYB561A3, DYNLT3, ANP32E, DENND5B, ZNF532, C5orf63, SMAD9, PTPN12, TAOK1, RNF38, FOXP1, CTRL, KLF4, USP45, COL4A6, BAZ2A, MARS2, ZNF595, ETAA1, FOXJ2, DYRK2, DBT, ZSCAN12, KAT6A, ESRP1, AP5M1, NR1D2, PCDH7, MTREX, CPLANE1, GOLGA8B, QRSL1, SATB2, ZNF469, WRNIP1, CCM2, SLC25A36, MN1, SCAF4, RFX1, RRN3, WDFY3, CHD2, SYBU, VPS26A, RIT1, GCLM, PDSS1, KCNK1, FAM216A, ZDHHC21, RPRD1B, ATG14, MORC3, ELP2, PELI1, VCL, TUBE1, HAS2, MAMLD1, SIRT1, SLC31A2, CPSF7, SKI, NEURL1B, ME1, NOM1, TMTC4, MTDH, TECPR2, ATXN3, ITPRID2, GID4, TOB2, FAM110C, MOAP1, TRAK2, XRN1, PPID, ARHGAP42, ATP7A, PPA2, CYP24A1, ITPR1, LHFPL6, GATAD2B, ANK2, ZCCHC2, ARB2A, TENT5A, IMPA2, ZBTB33, SHISA5, ID2, CD59, HOXB8, GOLGA3, TMEM131, PLEKHG3, ATOSA, C5orf15, CERS6, RPSA, ARPC2, RNASEH1, KLHL15, ZNF98, ADAMTSL3, NKRF, IRF1, LRCH1, ZNF430, PDS5A, FAM120A, FPGT, LY6E, KIAA0825, GPR137C, MIS12, WASHC5, CSNK1G3, UBE2G1, C21orf91, PLEKHA5, HP1BP3, IGF2BP3, LRRC4, COG3, SLC25A16, TBC1D9B, LAMP2, TOPBP1, FANCB, CTH, KDM2A, SEC24A, HOXC4, CPTP, PAM, AKAP9, CCNE2, NFIA, NKAPD1, SFMBT2, WWC2, HAND1, SZRD1, ILF3, SIK3, ZFHX4, SERPINB1, SUMO2, RAB8B, NKTR, HSPA8, ZHX1, CXXC5, DUSP1, STK39, ULK1, STX17, TENT2, ZFP1, CEP350, PIP5K1B, ZNF503, KLHL31, UBTD2, IL1RAP, MARK1, REV3L, CTNNB1, GLCCI1, UBASH3B, UBE2B, TNPO1, FGF13, PPM1H, MTF1, C15orf61, SENP6, NCOA3, LRRC20, NOMO1, HCN2, PAXBP1, CITED2, IL7, KLHL3, ZDHHC3, EPSTI1, ANKIB1, MPP7, ZNF121, NDUFC2, RMND5A, CHD9, RTL10, SCAF11, PA2G4, FNDC3B, ZC3H7A, FAAH2, FAM13B, IGFBP3, ANTXR1, TRIP11, RAD21, ARRDC3, ARF1, CHKA, ZNF711, KLF6, NINL, TTPAL, NDFIP1, COL12A1, CNOT4, TOGARAM1, NUDCD3, TNRC6B, BACH1, RIN2, SOX4, NFIX, NARS1, SRPK2, EZH2, KIAA0753, STRN3, ZNF567, KIFBP, LAMA1, GOLGA8A, SUCO, C8orf44-SGK3, TNFAIP6, NOC3L, KIF5B, ARMC1, FGF2, FOXP2, KHDRBS1, MFF, NIBAN1, SQLE, EPB41L4B, SMARCA5, SSU72, SNX30, CBFB, FBXO28, PDIA3, ZNF654, VPS13C, NSG1, CUL5, SACM1L, BMPR2, PSMG2, LSM14A, UBE2Z, TAF15, JADE1, CHMP7, IL20RB, TMEM143, PRDM1, FHIP1B, TAGAP, CLDN11, CIC, ZNF142, BTG2, CDK13, HBS1L, ZDHHC17, MED19, GPD2, ARL5B, TWF1, GDF11, TPM4, GRIK2, COPS2, MDM2, ATP9A, RBM26, RBL2, FBN2, TBC1D8, PHF3, RTKN2, MMAB, UST, LIN54, CYCS, APPL1, SLC39A6, RPL26L1, GSK3B, NEFM, CTNNBIP1, DCP1A, ZNF107, CNIH1, BTG3, MPPED2, GOLGA1, GAN, AGGF1, TAB2, SEL1L3, CDK6, BPHL, ZFHX3, RAB23, SOBP, XPR1, COX8A, SELENBP1, GOLGA4, SCYL2, ABHD17C, CUL4A, INTS6L, PEX5, XBP1, TEF, RORA, MAPKBP1, NOL4L, AFF4, TMEM242, DKK3, DMXL1, SMC1A, CCDC71L, INTS10, UCHL5, MLF2, ATG3, RRBP1, SPPL2A, PLS3, DENND1B, MYNN, SNX25, ANKRD44, PHLDA1, ARHGEF10, BRMS1L, CHERP, BAHCC1, PRRC2B, DCAF13, TENT4B, ZBTB5, DYRK4, GNPDA2, NUP160, KCTD2, ARID1B, MCU, CELF2, WDR81, EGR2, BCL11A, FKBP1A, S100A6, ARRDC4, MOCS2, NDUFS4, FSTL1, ZNF521, GATM, MMD, NSMCE2, PCNA, CLCN5, DLG5, SP3, PGAM1, MRTFB, SCD5, SYNE2, VDAC2, SPRYD4, UVRAG, NR4A3, CDK17, BTF3L4, GNS, EMB, PCDH11Y, AZIN1, HACD4, ADD3, SEMA3A, IL6ST, RAP1A, ZNF25, SLC7A6OS, CHGA, TMC7, CREB3L2, VOPP1, TAF1, BAG5, NFYB, HAPSTR1, TMEM98, RPP30, HIVEP1, AAK1, FOXN2, FMR1, ZNF451, FCHO2, PRKCE, LDLRAD4, FUNDC1, PKDCC, RAB4A, ZBTB26, RASA3, PWWP2A, NF1, RASSF3, BLOC1S5, SORL1, FIGNL1, NPNT, FBXW7, DSTYK, PPM1L, IFT43, RAB21, SEC24C, VASH2, BCAT2, TRIM37, SIRT6, ZNF493, MBD2, DUSP5, NEFL, KLHL18, TTC9, STAC, SLC16A14, SESN3, CLIC4, FRYL, MYO18A, ZNF544, CPE, IQSEC1, ARID5B, TOP1, AKIRIN1, CNOT7, LIN7C, HNRNPA1, DUS2, MFN1, EFR3B, ASH1L, TBL1XR1, ELOVL6, MTNAP1, CNOT6L, MAML1, ZNF85, ZNF24, NAGA, TBL1X, SHMT1, TET2, BMP4, DENND4C, AKAP1, ZNF716, ZEB1, CSNK1A1, CERT1, GRAMD1B, YIPF5, CALD1, USP47, MAP4K2, SLC10A7, UQCRB, TNFRSF13B, AXL, TMED10, DKK1, CDT1, PCF11, MTF2, TBC1D19, SRSF3, RNF19A, PPIE, NEK7, SH3BP5, GPRC5A, UBE2D1, TCF4, ATP1B3, ADRA2A, CLK3, LMBR1L, GULP1, PANK3, KLC1, UPF2, FAM20C, ELOA, PLAA, CPEB3, PDS5B, PWP1, RHPN2, CNEP1R1, SREK1, SNAP91, JADE2, MAP7D3, SNTB1, RSRC1, OTUD3, ZER1, CCDC112, SLC35F1, CUL3, FRS2, FER, PAX3, KMT2E, C2CD4C, USP2, NEK9, ARL1, TRMT2B, BSDC1, DCAF8, FERMT2, NOL9, NIPBL, ISCA1, FZD10, MYB, SCAMP5, BASP1, CXorf38, IRS2, RNF26, NFAT5, LGR4, SMN2, EEA1, LRRFIP2, STARD3NL, DDX3Y, EML4, DDHD2, AKAP5, SETD2, PPP1R12C, TRMT11, ANAPC13, BRIP1, SOX21, PAIP1, MAP3K8, PPP4R2, GPATCH8, SMG1, TRMT2A, RGS3, COL5A1, EPB41L3, SLC30A7, GALNT4, DOCK11, AIFM1, ANO8, SUN1, MAP3K2, CENPQ, KIF11, SSBP2, STAG2, LRRC8D, PRKACB, CD2AP, PCDHB13, SMURF1, ABI2, CBR4, SLC12A2, APBB2, ISY1, SETD9, SERTAD2, AS3MT, B3GNT2, ACAA1, HECTD2, SAMD8, PPP1R21, SDC2, CYRIB, NAAA, SPRY2, CPNE8, MSRB2, EN2, ATRX, ALKBH3, S1PR1, SYPL1, TIA1, CHST13, SYT1, SIK1, AEN, CAMK4, ZNF200, HK2, SH3BP4, PI15, RAG1, TARS1, NUDT15, TCFL5, PHC3, SKIL, CDC42, NCK2, ANXA7, GNPDA1, ATP6V1B2, TMCC3, LURAP1L, HMGA2, FAM91A1, PPIP5K2, AMPH, BZW1, SNX5, GSTT2, QKI, PUS7, DACT1, TMCC1, ARL2BP, FHIP2A, KCTD7, IFNAR2, PBLD, ATP2B4, REXO1, HAND2, DLST, EIF4G2, ATF7IP, XYLT2, EPM2AIP1, DUSP22, CDK16, STS, NR2F2, MFSD1, MTFMT, STARD13, PDIA4, PITPNB, CCDC117, RAP1B, C6orf62, MSANTD4, MRPS21, SCFD2, ATMIN, PTPRM, FAM117B, TMPO, GXYLT1, NPHP4, PARP9, AHCYL2, IKZF1, SNX2, SLC25A32, RNF4, ROBO1, RAP2C, GATA6, MAP3K20, TERF2, SNX13, BTLA, OTUD6B, ECHS1, SMU1, PUS7L, TMED5, CAND1, CDK19, GRAMD2B, SLC25A3, GRK5, SEMA6D, MFHAS1, POLR2D, PNN, DHX15, GGNBP2, MAGEF1, CXADR, CHSY3, DTL, KIF5C, OTUD4, MKRN2, PLEKHA6, SNRPD3, EMC4, SLC12A5, EID2B, RRM2B, WDR43, ATP2A2, ZDHHC6, DOCK4, JARID2, SERTAD3, ORC5, EXOC3, APC, DIDO1, YIPF4, PRDM15, AHCYL1, ATP5PB, SCN8A, FZD6, ZBTB34, DTX2, PRPF40A, SVIP, TRIP13, PAX9, RUNX1T1, MTRFR, SELENOT, MPDZ, ADM, DDIT4, STK10, WDFY1, PCGF6, ADAM15, ARFGEF1, ALDH1A3, TEAD1, ARFGEF2, NPC1, GRHL1, UBE2A, DNAJC13, RFX7, RBM27, CTR9, IFT22, CHM, UBE2E1, SDCCAG8, MIER1, KDELR2, UQCRC2, YWHAG, ARSD, PGBD2, MATN2, TPPP, PRKAR2B, FBXO33, MAPKAPK5, ZNF449, FGD4, ZC2HC1A, HERC2, GTF2E2, IPO8, PRKAR1B, SLF1, ERBIN, PLCL2, KLHL42, MEDAG, ABHD3, LEPROT, TRIM33, TLE1, PTPN22, LIN28B, HOXC8, SIX1, TMEM67, SOCS6, FXR1, TMEM74, UBXN1, ZSWIM6, HES2, ABI1, NCOA1, DDX3X, PATJ, ANKRD13C, RNF144A, LMBRD1, LONRF3, MTMR1, TULP4, IFIT2, EIF4A2, ITM2B, PPP1R12A, HGSNAT, SLC50A1, EDNRB, SIRPA, PDHB, VMA21, CLTA, SNX10, EVI5, PIK3R3, ING3, NAA15, VANGL1, NOMO3, EXOC5, DOCK5, FAR1, ADAM10, HERC4, ADAMTS16, CTTN, ZNF492, JMJD1C, CFAP263, EIF2AK4, ZMAT3, RNF11, ITGA6, PJA2, CHST7, CBFA2T3, LPIN1, DCHS1, ACOX1, PPP1CB, PRKAG2, N4BP2, ATP7B, FOXG1, MTA3, USP22, HNRNPH1, TIAM2, MSRB3, PPP6C, BLTP3A, MICB, B4GALT4, ZNF287, ZNF3, ARHGAP39, SMAD6, NDUFS1, MYH9, HSPD1, ZNRF2, LPP, XPO1, PLEKHA1, TSC1, DAB2IP, HACE1, TGIF1, PPCS, MICU1, MAGOHB, GIT2, SRSF5, NCAPD3, HCFC1, CCNC, POLB, ITGAV, PCDH18, TM9SF3, GATA2, EMX2, ZNF813, TRIO, KALRN, THAP9, PFKFB4, PAQR7, SRPRA, GPBP1L1, NKX2-4, FGL1, KLHL14, CASD1, RAB12, EDEM1, TMF1, NCKAP5, TACC2, IDH1, STEAP2, ARK2N, GLRX3, COX10, RNF157, YTHDC2, MYO1B, DIAPH3, SLC7A11, SETD7, PPHLN1, SGMS1, HACD3, UBLCP1, HIPK3, SLC38A6, TBC1D4, ASPH, AP4E1, NEDD4L, RNF40, ATXN7, SEMA4B, EARS2, CREM, TMEM184B, UBXN4, SPATS2, CYB5A, ACADSB, GALNT7, VPS36, STYX, TEX2, CCT6A, RNF7, NFATC2IP, CCT2, OXSR1, IPO5, TMEM50B, TMEM87A, CPT1A, LUZP1, ADK, WDR37, PSMD9, RPAP3, DCUN1D4, PLK2, RPRD2, DAAM1, MLLT10, SATB1, TGFB2, AP2B1, RECK, NEO1, SOX11, ACSL3, PPIC, SNX27, SUSD1, CCSER2, NPHP3, OLR1, CNNM3, ZC3HAV1L, FMN2, BRD2, ZDHHC5, EDIL3, CEBPA, FBN1, CCNJ, EPG5, FAM171B, IL15, KMT5B, CDKN1C, SLC16A6, SERINC5, PIGO, ROBO2, ZNF792, PCMTD1, HBEGF, ZFC3H1, SLC16A9, NRF1, INSIG2, HMGN3, XPO7, CD9, VPS4B, LEO1, SLC26A6, MACIR, QSER1, RAB11FIP1, LATS2, MACO1, NAA25, HOMER1, PAPOLA, ZNF804A, MAST4, MBOAT2, ATOX1, ZBTB40, NETO2, DNM1L, PIK3AP1, GHR, ITGB3, HERC3, CXCL8, PRKCI, ABL2, UBE2W, NACC2, PPP1R7, TRPC4, ADAM17, SUDS3, MYLIP, ANKRD12, RTF1, NLK, PPP6R2, RPS6KA4, SOCS2, ATXN1, CDC27, NEIL3, SLC9A1, ITPRIPL2, DCAF6, BLZF1, MOSMO, CPEB4, PRNP, PDE4D, IQGAP2, MCOLN2, FAM135A, LHFPL2, PDE10A, CDC42EP2, CD109, H3-3B, OSER1, SETD5, MITF, ATP11C, PHF20L1, ANKRD28, SLC38A2, ZNF207, HECTD1, ERICH1, TGFBR1, PEX3, LARS2, ZNF639, SMAD7, AFAP1, RNF44, MRPL14, PTGER4, CDK14, RBM24, ATP8B1, MYL12B, GUCY1B1, SRP9, ITGAE, BCAT1, MYO5A, SMCHD1, EFNB2, RPGR, RAB11FIP2, GLIPR1, SYNJ1, SNX18, GLYR1, ARPP19, PSME3, NCOA6, ZNF28, ARMCX5, NDUFB5, PEAK1, SLC24A3, DORIP1, CPEB2, IBTK, DLAT, BCAR3, STXBP1, CIDEC, LCOR, MAFK, FNIP2, RPL9, GAB2, MECP2, ZNF512B, DNAJB9, MEIS1, FHL3, SLX4, MRPS33, ANO4, EIF1, EPS8, LYST, NFIB, GTF3C4, PITPNA, SH3D19, AGPAT3, MED13L, RIF1, EP300, PLS1, NSF, ARL10, BAZ2B, GPBP1, FBXO11, HDIP1, PAXIP1, RNF103, PITPNM2, PMP22, MRFAP1L1, REST, NAB1, FOSL2, PTAR1, IQCH, LRP8, CDC37L1, PTEN, ATP6V1H, AURKA, SAR1B, PAPSS2, AIFM2, LDHA, CALM3, CLDND1, USP44, RBPMS2, RBAK, NEFH, ATP6V1A, SLC37A3, NUCKS1, BLTP1, TXNL1, FOXP4, CCDC6, NFYC, LMO4, JOSD1, VPS54, SETD1B, PSMD5, MRPL37, PSD3, PCDH11X, AKAP12, YTHDF3, XPNPEP3, NPM1, ZBTB10, GIPC1, TPI1, TM2D2, MGLL, ZNF224, MEX3B, DOCK9, ADAM19, C1orf174, ARL4C, NEMP1, MEF2D, FAM174A, FHL2, RAB5A, POFUT3, INSM1, MTHFD2, WWP2, CCNJL, ACTC1, TMEM38B, PPP1R9A, MED29, PHTF2, PPIG, FNIP1, C2CD2, KIF3B, GPR137B, PIK3R1, PPM1D, MAP1B, UBR3, GABPB1, PTPRD, CIP2A, PCTP, CILK1, HIPK1, ZNF772, EPDR1, ANKRA2, SGK1, ELK4, IPO7, STIM2, PGM2L1, KLF5, RASGRP3, PRICKLE1, RANBP9, RBPJ, SPHK2, PIP5K1C, AHCTF1, RPL15, C5orf24, RAPGEF3, RBMS3, NHERF2, SOCS5, ERGIC2, WASL, USF2, MATR3, PTPRJ, KLF2, DAG1, SH3PXD2A, TPCN1, USP28, NOVA1, SMARCA2, GPR180, MOB4, CAMK1D, MSL1, CASK, DSC2, TYW2, RFFL, PPP4R1, CCAR1, CRACD, ZNF721, PIKFYVE, TRIM36, CCNG1, MTMR9, NUFIP2, CBX4, SLC25A45, NUP37, SBNO1, G3BP2, ARHGAP29, CFL2, NOL11, AP1AR, HEG1, C19orf12, RBFOX2, RNF2, MAP3K13, SLMAP, MAP2K4, SNN, FKBP14, ZYG11B, SESTD1, PDCD6IP, NUP62CL, DNAJC27, ADCY3, ZNF41, ZNHIT6, FGFBP1, JAK2, CNNM4, CDCA7L, DUSP6, TFAP2A, EGR1, GRAMD4, CASC3, BCL2L11, FOXO3, OAZ2, TOR1AIP2, DCUN1D3, MACROH2A1, FAM43A, HNRNPU, CUX1, PITX2, PLEKHM1, ITGA5, NRXN3, SYN2, MED4, GMPS, ING2, PCSK5, GRM3, PLEKHB2, ICE1, OSBPL8, LMNB1, FIGN, EFR3A, SIM2, CD69, LMO2, CHCHD10, RGS17, SPATA6, UBIAD1, CEP20, CAMTA1, HYCC2, PPP1R37, EED, SON, PTPRK, GPR173, NOL4, LYSMD2, TADA3, HNF1B, RCOR1, CSRNP3, RBM41, DNAJB12, CPSF6, SLC35F2, TMEM267, MAN2A1, YWHAH, CCDC186, PRR11, RAB14, KLF12, FNBP4, MIA3, FAM177A1, MYO19, TBX3, CCDC85C, FBXO32, ASB7, BAK1, LRRC8B, SPOCK2, CLGN, COX15, SNAI2, KLF3, EFNB3, CXCL5, KLHDC10, CNRIP1, UGP2, TESK1, SOSTDC1, NSMAF, KAT2B, STRN, GOLPH3L, FOXN3, RNF115, ATP5MG, RGL1, EPHA3, RSBN1, GAA, RAB7A, NHSL1, JPH2, POLK, NECAP1, PGAM4, PRDM13, KCNC4, DENND4B, FBXO48, NXPE3, C2orf69, SYNDIG1, AIDA, MRPS25, MPC1, GFPT2, DPY30, CLSPN, AUH, EDRF1, MOB3A, C1orf198, PALLD, PARP16, SLC11A2, DNAJC25, TOB1, SP1, PMEPA1, CKS2, P3H3, LIPH, METTL3, LRRC1, SNX19, VPS35, PSMD14, FAM241A, GBP1, TOMM70, LYSET, C11orf24, PAWR, AGO3, FAM184A, PCOLCE2, MCL1, PAFAH2, CCDC88C, TENT4A, NOTCH1, PRRC1, NUP43, HMGCR, STAM, YBX3, ATP1B1, GLCE, AACS, RASAL2, RPE65, NAV3, PDZD2, SNAPC1, ZNF385B, PDGFC, WBP11, MPP1, USP36, MIER3, HERPUD2, SGK3, FUBP1, THSD4, BCL11B, RNF141
